Paper: PMC11323831
Source: Rummagene, which extracts columns of genes from supplementary tables. Genes are given as human symbols even where the study used another organism, and not in the table's order.

Column: 41392_2024_Article_1899.nxml-Table_5-Receptor
Genes (5): CSF1R, FLT3, KIT, PDGFRA, PDGFRB

Column: 41392_2024_Article_1899.nxml-Table_10-Gene_family_symbol
Genes (5): EPHA2, EPHA3, EPHA7, EPHB1, EPHB4
